Paper: PMC10808405
Source: Rummagene, which extracts columns of genes from supplementary tables. Genes are given as human symbols even where the study used another organism, and not in the table's order.

Column: 41467_2024_44890_MOESM1_ESM.pdf-16-Unnamed_0
Genes (19): MIEN1 SUPT20H POLR3G NUCLEOLIN CD82 C12orf57 C5 TBL1XR1 C6 C9 C7 PLAC8 CKLF C4A POLR3H C3 BBS9 C2 POLR3E

Column: 41467_2024_44890_MOESM1_ESM.pdf-23-Unnamed_0
Genes (19): C12orf57 C2 POLR3G POLR3E TBL1XR1 C9 POLR3F POLR3H C4A C5 C3 PLAC8 C6 SUPT20H CKLF CD82 NUCLEOLIN MIEN1 C7
